Source: Rummagene, which extracts columns of genes from supplementary tables. Genes are given as human symbols even where the study used another organism, and not in the table's order.

Genes (42): ABCC9, AVPR2, BACE1, CA4, CA6, CALCRL, CETP, CYP11B1, CYP11B2, CYP2C9, CYP3A4, DRD2, DRD4, EPHX2, F2R, GCK, HTR2A, ICMT, IL6ST, KCNA3, LRRK2, MAP3K14, MAPK11, MAPK14, MMP1, MMP3, MMP9, OPRL1, OPRM1, P2RX7, PDE2A, PGA5, PIM1, PIM3, PKM, PRCP, PYGL, SCN9A, SIGMAR1, SLC6A4, TRPA1, TTL
Column: 41598_2025_98745_MOESM1_ESM.pdf-18-OXTR

Genes (42): ATP1A1, AURKA, CCNC, CERT1, CTSD, CTSE, EPHB4, ESRRA, ESRRB, EZH2, F2R, FGFR1, GSK3A, HCRTR1, HCRTR2, HSD3B2, IL6ST, INSR, ITK, MAP3K14, MAPK14, MAPK8, MDM2, MDM4, MMP1, MMP2, MMP3, MMP7, MMP8, MTNR1A, MTNR1B, MTOR, P2RX3, PDE2A, PDE4B, PDK1, PGA5, PGC, PTGS1, PTK6, RORC, SHH
Column: 41598_2025_98745_MOESM1_ESM.pdf-18-GSK3B

Genes (25): ALK, ALOX5, CNR2, CYP24A1, FYN, GPR55, HTR1A, HTR1B, HTR2B, HTR6, IGF1R, KDR, LTB4R, MC4R, NR1H3, OPRD1, OPRK1, OPRM1, POLB, PTGS2, RXRA, SIRT2, SRC, TRPV1, TTR
Column: 41598_2025_98745_MOESM1_ESM.pdf-18-CNR1

Genes (18): CYP51A1, FDFT1, FFAR1, FNTB, HMOX1, ITGAL, JAK1, JAK2, POLA1, PPARG, PREP, PTGS1, RASGRP3, TERT, TNF, TOP1, TRPM8, TRPV3
Column: 41598_2025_98745_MOESM1_ESM.pdf-19-CA4

Genes (17): ABCB11, CCNB1, CCNB3, CDK1, CHRM1, CTSK, EGFR, FGFR1, FNTA, GABBR1, KCNE1, LTA4H, MAPK1, MDM2, PABPC1, PTGS1, TYMS
Column: 41598_2025_98745_MOESM1_ESM.pdf-19-DUT

Genes (6): ACACB, CALCRL, CDK8, PTPN1, SLC6A9, SMO
Column: 41598_2025_98745_MOESM1_ESM.pdf-19-CDK8

Genes (18): AKR1C3, CDC25A, CYP26A1, CYP26B1, DUSP3, HSD11B1, HSD17B1, HSD17B3, MDM2, NR1H3, PTGDR, PTGER1, PTGER2, PTGER3, PTGES2, SLC13A5, TP53, TRPA1
Column: 41598_2025_98745_MOESM1_ESM.pdf-20-Unnamed_0

Genes (18): CDC25B, CES2, FABP3, FABP4, FFAR1, HSD11B1, NR1H3, POLB, PPARA, PPARD, PPARG, PREP, PTGES, PTGS1, PTPN1, PTPN2, PTPN6, SCD
Column: 41598_2025_98745_MOESM1_ESM.pdf-20-Unnamed_1

Genes (18): AKR1B10, AR, CDC25A, CDC25C, FABP4, GPBAR1, HSD11B1, NR1H3, NR1H4, POLB, PTGES, PTGS2, PTPN1, PTPN6, SAE1, TOP2A, UGT2B7, VDR
Column: 41598_2025_98745_MOESM1_ESM.pdf-20-Unnamed_2

Genes (18): AKR1B10, ATP12A, CDC25A, CDC25B, CYP19A1, ESR1, ESR2, FNTA, HSD11B1, HSD11B2, NOS2, POLB, PRKCH, PTPN1, PTPN11, PTPN2, SRD5A2, UGT2B7
Column: 41598_2025_98745_MOESM1_ESM.pdf-20-Unnamed_3

Genes (18): ACP1, AKR1B10, CDC25A, CDC25B, CDC25C, GPBAR1, HSD11B1, NR1H4, PDE4D, PLA2G1B, POLB, PTGES, PTPN1, PTPN2, PTPRF, RORC, SAE1, TOP2A
Column: 41598_2025_98745_MOESM1_ESM.pdf-20-Unnamed_4

Genes (18): ACHE, AR, BCHE, CHRM2, CYP17A1, CYP19A1, CYP2C19, ESR1, ESR2, HMGCR, NPC1L1, NR1H3, NR1I3, PTPN1, RORC, SLC6A2, SLC6A4, SREBF2
Column: 41598_2025_98745_MOESM1_ESM.pdf-20-Unnamed_5

Genes (39): ACE, AGTR1, AGTR2, AKR1B1, AR, BCL2L1, CMA1, CPA3, CTSG, DAGLA, DAGLB, ESR1, ESR2, FABP4, HMGCR, MMP13, MMP8, NR1H2, PLA2G4A, POLA1, PPARD, PTGDR2, PTGES, PTGFR, PTGIR, PTGS1, PTGS2, RARG, RXRA, RXRB, RXRG, S1PR1, S1PR2, S1PR3, SHBG, SLC6A4, TBXA2R, TOP1, TRPM8
Column: 41598_2025_98745_MOESM1_ESM.pdf-21-SLC22A12

Genes (42): ACP1, ADORA3, AKR1B10, ALOX5, AR, BACE1, BCHE, CD81, CDC25A, CNR1, CYP17A1, CYP51A1, ESR2, FAAH, FABP1, FNTA, G6PD, HMGCR, HSD11B2, LTB4R, MAPK3, NOS2, NPC1L1, NR3C2, PDE4D, PLA2G1B, PRKCH, PTGER1, PTGER2, PTGES2, PTGS2, PTPN11, PTPRF, RORC, SERPINA6, SHBG, SIGMAR1, SLC22A12, SRD5A2, TERT, TOP1, TOP2A
Column: 41598_2025_98745_MOESM1_ESM.pdf-21-FABP5

Genes (42): ACP1, CCR2, CDC25B, CES2, CYP51A1, FABP1, FABP2, FABP3, FABP5, FFAR1, FNTA, G6PD, GABBR1, GABRA2, HSD17B3, MDM2, MMP13, MMP2, MMP8, MMP9, NPC1L1, PLA2G1B, PPARA, PPARD, PPARG, PREP, PSEN2, PTGDR2, PTGES2, PTPN2, PTPRF, RARA, RARB, RARG, RORC, RXRA, SCD, SERPINA6, SHBG, SLC22A12, SRD5A2, TP53
Column: 41598_2025_98745_MOESM1_ESM.pdf-21-FAAH

Genes (18): ADORA3, ALOX5, AR, BCHE, CES2, CYP17A1, EPHA2, FNTB, MAPK3, PTGES, PTGS2, SERPINA6, SHBG, SIGMAR1, SLC10A1, SLC10A2, TAS2R31, TLR9
Column: 41598_2025_98745_MOESM1_ESM.pdf-21-NPC1L1

Genes (38): ADORA3, AR, CD81, CYP17A1, CYP19A1, CYP51A1, FAAH, FABP1, FABP2, FABP3, FABP5, FFAR1, G6PD, GABBR1, GABRA2, GABRB2, GABRG2, HSD11B2, HSD17B3, HSF1, MAPK3, NPC1L1, PPARD, PPARG, PRKCH, PTGS2, PTPN11, PTPN6, SCD, SERPINA6, SHBG, SIGMAR1, SLC6A3, TERT, TOP1, UBA2, UGT2B7, VDR
Column: 41598_2025_98745_MOESM1_ESM.pdf-21-CES2

Genes (35): ACP1, AKR1B10, BACE1, CES2, CNR1, CYP24A1, CYP51A1, FAAH, FABP1, FABP3, FABP4, FABP5, FNTA, FNTB, G6PD, HIF1A, HSD11B1, HSD11B2, PDE4D, PLA2G1B, POLB, PPARD, PREP, PRKCH, PTGES, PTPN11, PTPN2, PTPN6, PTPRF, RORA, SCD, SQLE, TERT, TOP1, VDR
Column: 41598_2025_98745_MOESM1_ESM.pdf-21-SHBG

Genes (29): ACHE, AGTR1, APH1A, APH1B, CES1, CHRM2, CYP2C19, FDFT1, FNTB, GLUL, GPBAR1, IL6, MDM2, NCSTN, NR1I3, NR3C1, PSEN1, PSEN2, PSENEN, PTGDR2, PTGER4, PTGIR, RORA, SAE1, SLC6A2, SLC6A4, TP53, TRPV1, UBA2
Column: 41598_2025_98745_MOESM1_ESM.pdf-22-CYP19A1

Genes (8): APH1A, APH1B, FNTB, GABRB2, GABRG2, NCSTN, PSEN1, PSENEN
Column: 41598_2025_98745_MOESM1_ESM.pdf-22-UBA2

Genes (7): BUB1B, CCR5, CD209, IFNG, KRAS, PIK3CA, TP53
Column: 41598_2025_98745_MOESM1_ESM.pdf-23-Gene_Symbol

Genes (34): AKT1, ATM, BRCA1, BRCA2, BST2, CASP8, CCND1, CD4, CDKN2A, CREBBP, CTNNB1, CXCR4, CYP2A6, EIF2AK2, FGFR1, FGFR2, GABBR2, HLA-DRB1, HRAS, IFNA1, IL10, IL6, MAD1L1, MTOR, MX1, NFKB1, NRAS, PIK3CD, PTEN, STAT1, STAT3, TERT, TGFB1, TNF
Column: 41598_2025_98745_MOESM1_ESM.pdf-24-EGFR

Genes (38): ACE2, ACTB, ADA, APC, APOE, BRAF, BUB1, CD81, CTLA4, EP300, ERBB2, FAS, FASLG, FGFR3, GNAS, IFITM3, IFNB1, IKBKG, IL1B, IL2, IL4, IL4R, JUN, LRRC56, MET, MLH1, MYC, NF1, NFKBIA, PIK3R1, PTPN11, PTPRC, RB1, RHOA, SRC, TNFRSF1A, TSC2, XIAP
Column: 41598_2025_98745_MOESM1_ESM.pdf-25-SMAD5-AS1

Genes (36): ALB, ALK, AR, ARAF, ARID1A, BAX, BCL2, CD274, CD8A, CDH1, COL1A1, CREB1, CXADR, DDX3X, ELANE, ERBB4, FURIN, GATA2, HLA-DQB1, IKBKB, LDLR, MBL2, MPL, MSH6, NBN, NOTCH1, PDCD1, PIK3CG, RELA, RET, SMAD4, SMO, TFE3, TLR2, TLR7, TSC1
Column: 41598_2025_98745_MOESM1_ESM.pdf-26-SLC2A1

Genes (35): AP3B1, BUB3, CYBB, DKC1, ERBB3, ERVW-1, ESR1, GNAQ, IDH1, IRF1, ITGB3, KIT, LAMP1, LCK, LEP, MAP2K1, MSH2, MYD88, NOD2, NTRK1, PAK6, PDGFRA, PIK3CB, POLE, PPARG, RAB27A, RAD50, ROS1, RPSA, SERPINA1, SQSTM1, STK11, TAT, TMPRSS2, XRCC1
Column: 41598_2025_98745_MOESM1_ESM.pdf-27-ITIH4

Genes (37): APP, BTK, CD28, CD36, CDK4, CEACAM5, CHEK2, CHUK, COL1A2, CRP, CYBA, EGF, ERCC2, FBXW7, FMR1, GNA11, HLA-DPB1, IDH2, INS, KDR, KRT18, KRT8, MDM2, MPO, MTHFR, NLRC4, OAS1, PARP1, PMS2, PRKN, SMARCB1, SORL1, STX11, STXBP2, TGFBR2, TKT, XPO1
Column: 41598_2025_98745_MOESM1_ESM.pdf-28-IL1RN

Genes (37): ABCD1, ATR, ATRX, AXIN1, BCL2L1, CALR, CASP10, CDK1, CDKN1A, DNMT3B, DPYD, EIF2S1, EIF4G1, FOS, GFAP, HGF, HLA-DQA1, HLA-G, IGF2, IL5, IL7R, ITGB1, JAK1, KMT2D, MAPK14, NF2, PRKDC, RAC1, RAF1, RIPK3, SAMD9, SLC35A2, SMC5, SYK, TP73, TRAF6, WRAP53
Column: 41598_2025_98745_MOESM1_ESM.pdf-29-DLEU2

Genes (36): ADA2, AICDA, BDNF, BLM, COL3A1, CTSL, DPP4, F2, FANCA, FANCC, FBN1, FLT1, GBA1, HAX1, HIF1A, HMOX1, IFI27, IGF1, IGF2R, IL15, ITGB2, JAK2, LGALS9, MAPT, MYH7, NCAM1, NOTCH3, NR3C1, POLG, RAD51, RPL5, SCN1A, SNCA, SOX2, TBXAS1, VWF
Column: 41598_2025_98745_MOESM1_ESM.pdf-30-C3

Genes (35): ANPEP, CACNA1C, CCNE1, CD63, CDKN1B, CFI, CFTR, CSF1R, CSF2, DBH, DNMT1, EIF4E, EPCAM, GATA3, GLA, GPC3, IL7, JAK3, MAN2B1, MECOM, NLRP1, PIK3R2, PLCG2, POMC, PSEN1, RPS17, RUNX1, SMARCA4, TCF4, TH, TINF2, U2AF1, VEGFA, VIM, WWOX
Column: 41598_2025_98745_MOESM1_ESM.pdf-31-RXRA

Genes (39): AP3D1, BAK1, BCL10, CBL, CBS, CD44, CSF3, DHFR, DOCK8, ELP1, FASN, FOXO1, GJA1, GJB2, HDAC1, HFE, IL6ST, JAGN1, KRT7, LPL, LTF, MMP2, NCF4, NPM1, NRG1, PAK1, PHB1, POLR2E, PSEN2, SF3B1, SMAD3, TGFB3, TGFBR1, TP63, TRIM28, TYMS, VHL, WT1, YAP1
Column: 41598_2025_98745_MOESM1_ESM.pdf-32-IKZF1

Genes (37): ACTA2, AKT2, ATP1A3, CALM1, DNMT3A, DROSHA, EPHA2, ETV6, F9, FANCD2, FGF2, GSR, GYPA, HNF1A, HPRT1, HSPB1, KRT14, KRT20, KRT5, LRP1, MITF, MMP14, MPP1, MYH9, NOTCH2, NPC2, NUP214, PALB2, PAX6, PGR, POU5F1, RPS27A, SCD, SERPINE1, TCOF1, TET2, TNFRSF11B
Column: 41598_2025_98745_MOESM1_ESM.pdf-33-ZEB2

Genes (38): ACP5, AKT3, ALPP, BAP1, CAT, CCND2, CD82, CDC42, CDKN1C, CHD7, CHEK1, CSF1, CUL1, DCLRE1C, EZR, F3, FANCL, FN1, FOLR1, HNF4A, LYN, OCA2, OGG1, OPTN, PPP2R1B, PRKACA, PTH, RARA, SERPINC1, SPP1, STAT5A, TNFSF11, TRPS1, VCAM1, VPS13B, XRCC2, XRCC3, YY1
Column: 41598_2025_98745_MOESM1_ESM.pdf-34-SFTPC

Genes (40): ABL1, ATP2A2, BMP6, CCNA2, CHMP2B, CHRNA1, CLDN18, DNAH8, EDN1, EFNB3, EHMT1, ENG, EZH2, FGF3, FLT3, GPSM2, H2AX, HNRNPA2B1, HSPG2, INSR, ITGA2, ITGA6, KRT19, MAP3K8, MBP, NRXN1, NTS, OTC, PAX5, PDGFB, PEPD, POLD1, PRL, PTBP1, ROCK1, RPS14, RUNX2, SELE, TJP1, TOLLIP
Column: 41598_2025_98745_MOESM1_ESM.pdf-35-AURKA

Genes (39): BCR, CALCOCO2, CALM3, CD99, CHAT, CTSD, DLC1, ENO2, FANCG, FLNB, GH1, IGFBP3, IL11, IL17RC, KLF6, KRT1, LGALS3, MME, MUTYH, PDGFRB, PDHA1, PLA2G6, PLAU, PTK2, SDHB, SMAD2, SRF, SST, SYP, TG, THBD, TIMP2, TNFRSF13B, TTR, TWIST1, VIP, VPS45, VTN, ZEB1
Column: 41598_2025_98745_MOESM1_ESM.pdf-36-APEX1

Genes (39): BGLAP, BIRC3, CALCA, CDC73, CDH2, CRH, DCC, DNAH11, EDNRA, ERCC3, ERCC6, EWSR1, FLCN, FLT4, GTF2H1, HEXA, HSF1, LZTS1, MEGF10, MTR, MYO5A, NFASC, NRP1, PLAUR, PLK1, PPM1D, PRRT2, PSMC5, PSTPIP1, RTEL1, SERPINF1, SHBG, SMARCAL1, SPAST, THRB, TRPV4, UROD, VEGFC, XPO5
Column: 41598_2025_98745_MOESM1_ESM.pdf-37-MAPK10

Genes (40): ACP3, ANGPT2, ATP6V1A, CCN2, CDK7, CDK8, CNTNAP2, CYP17A1, DGCR8, GABRA4, GRIN2B, HDAC2, HNF1B, IL18R1, JUND, MAP2, MSR1, MYB, NKX2-1, NPPB, NR1H2, PAPPA, PDYN, PLOD3, PQBP1, PRKG1, RECK, RPA1, RYR2, SCN2A, SCN8A, SELP, SLC67A1, SOX10, SPG11, SRD5A2, SRPK1, TLR5, TPO, TREX1
Column: 41598_2025_98745_MOESM1_ESM.pdf-38-SI

Genes (39): ALPL, AMH, ANKH, ARHGAP26, BMP2, CACNA1A, CAPN3, DHCR24, DNAJA3, ELOF1, EPAS1, ERCC1, ESR2, FGF23, FGF8, GHRL, GNA14, GTF2H2, IL23R, KIF1B, KLK3, KRIT1, LEPR, MSH3, MT-ND1, MTAP, NANOG, NPY, PLA2G2A, PLAT, PPOX, PPP1R12A, RNF6, SLC1A2, SSTR2, TAF15, TNXB, TP53BP1, USP25
Column: 41598_2025_98745_MOESM1_ESM.pdf-39-PSMC4

Genes (40): ABCA3, ABCC8, ACP1, ACVRL1, ALDH5A1, AVP, BARD1, CHRNG, COL17A1, COL18A1, EEF1D, EIF4B, FARP1, FOXP1, FSCN1, FTH1, GLUD1, JUP, KLF4, MAP3K3, MC1R, MFN2, NUMA1, NUP62, PKHD1, PRKAR2B, PSMD13, PTDSS1, PTHLH, PXDN, REN, RYR1, SCN5A, SLC1A3, SPOP, ST14, WRN, XDH, YWHAE, ZFHX3
Column: 41598_2025_98745_MOESM1_ESM.pdf-40-HPX

Genes (41): ABCB11, ADSL, ALDH18A1, AOPEP, APOA5, ATXN2, BMP7, CAD, CALB2, COL11A1, CYP19A1, DST, DYSF, EDNRB, F2R, GABRA1, GHR, GLB1, GNAO1, IGFBP1, IGFBP2, ILDR1, ITGA2B, ITPR1, JUNB, LATS1, LRMDA, LRP5, MAP3K1, MASP2, MED13L, MT-CO1, MYH10, PACS1, POLR3A, PORCN, RXRB, SDHA, SLC19A1, TCL1A, TMPRSS15
Column: 41598_2025_98745_MOESM1_ESM.pdf-41-DNM1L

Genes (41): ACVR1B, AIMP1, CCNH, CHGA, COX5A, CTNND1, CYLD, DHX30, DNM1, EBF3, EFTUD2, ESRRB, FTO, GP1BA, GTF2H4, HPGD, HYOU1, KCNH1, MEN1, MFGE8, MLPH, MTRR, NCOA1, NPPA, OPA1, OXA1L, PBX1, POSTN, PSMA5, PTH1R, RBM10, S100A8, SERPINA7, SLC22A5, SLC38A8, SMARCA2, SPARC, SPTB, TMEM106B, TUBA1C, TUBB3
Column: 41598_2025_98745_MOESM1_ESM.pdf-42-AURKB

Genes (39): ARID1B, ATP6V1B2, BMP4, CCDC83, CHD8, COL4A1, CPOX, CSNK1A1, DMBT1, DNTT, GATA6, GIGYF2, GRIK1, HMBS, HTT, KDM3B, KIF13A, LPO, LPP, LRPAP1, MAGEA3, MLN, MNAT1, NR4A3, PIGT, PRTN3, PYGL, ROCK2, RPL13A, RPN1, RPS4X, SHH, SNRPN, SPTAN1, SYNE1, TFAM, TLN2, UBE2A, YWHAG
Column: 41598_2025_98745_MOESM1_ESM.pdf-43-KRT4

Genes (40): ABCA12, ABCA4, ADCY10, ALAD, ANK1, ASCL1, ATXN1, BAG3, CAMK2B, CBX3, CDC20, CDX2, CHD2, COL5A2, COL6A3, CTNNA1, DSCAM, EEF2, FADS2, GATA4, GHRH, GNAI3, HBA1, HMGA2, KAT7, KISS1, LSM4, MBD4, MT-ND4, MYBL2, NIN, NQO2, PDGFA, PSG2, PTPRJ, RPGR, SF3B4, SOS1, TPM2, XPA
Column: 41598_2025_98745_MOESM1_ESM.pdf-44-NTNG1

Genes (41): ATXN3, C9orf72, CCN1, CDIPT, CNGB3, CTAG1B, DDX47, DPAGT1, DR1, F5, FGF4, GABRB3, GAST, GMPS, GP6, GTF2H3, HDC, HMOX2, HOXA9, LAMA1, MCCC1, MCM9, MT-CYB, NCF1, NCOA2, NPRL2, PLCB4, PRLR, PROM1, RAD51D, RPS11, RYR3, SMARCE1, SPTA1, SSBP1, SUFU, SUN1, TGFBI, TMF1, TNNI3, WDR45
Column: 41598_2025_98745_MOESM1_ESM.pdf-45-LUC7L3

Genes (39): ACAN, ADAMTSL1, APRT, ATOH1, BMPR1A, CALCRL, CDH23, CEACAM6, CGB5, CTNND2, DBN1, EMC2, EPHB4, EYA1, GALT, GRPR, HSD17B4, KCNMA1, KCNQ1, LAMA2, LAS1L, LIPE, LMO7, MCC, MIB1, MRM3, MYBPC3, OMG, OPCML, PDHB, PHLPP1, PKD2, POLG2, QARS1, SCN9A, TPD52, TRMT5, TRO, VAMP7
Column: 41598_2025_98745_MOESM1_ESM.pdf-46-CTSC

Genes (41): ADCY1, AFF2, AKAP9, ASXL3, ATP1A2, ATRIP, ATXN10, BCOR, BGN, CCDC91, CDH11, CDH3, CGA, CGB3, COMP, DYNC2H1, EIF2B2, FABP4, FUT4, GTPBP3, JMJD1C, KCNB1, LPAR6, LRP2, LSM1, MDH2, MEIS2, MT-CO3, NAA35, PLP1, RAD51B, RBPMS, RELN, RNGTT, RPS4Y1, SCN3A, SKAP2, TMPRSS11A, TPP1, UTRN, WARS1
Column: 41598_2025_98745_MOESM1_ESM.pdf-47-GRPEL1

Genes (41): ACAP1, ALG13, AMD1, AQP4, ATF7, ATXN7, AUTS2, CACNA1D, CAST, CEP192, CTBP2, EPHA7, ERGIC1, FAM234B, FECH, FGF12, FSHR, HERC2, HHAT, IDS, IGFBP7, IPO13, KIF2A, KIF5C, KRT75, MAML2, MBD1, MEF2A, MGRN1, MORF4L2, NDNF, PCDH15, RPL31, SASH1, SCT, SERPINA2, TGFBR3, TRAF7, TRIT1, UQCRFS1, XK
Column: 41598_2025_98745_MOESM1_ESM.pdf-48-DLK1

Genes (40): ABO, AFF3, ALS2, ARSL, AVPR2, C1GALT1, CELF4, CFAP57, CMC2, DUSP16, EFNA5, EPHA4, FIG4, GPHN, INHBA, KLHL14, LILRB2, MAGEA4, MAGI3, MYO18B, NRIP1, PIGO, PLK4, PRDM16, PROK2, PTPRT, RNMT, RPAP1, SCHIP1, SETX, SIX3, SPON1, TBL1XR1, TMTC1, TNIK, TRAPPC6B, UBIAD1, USP13, ZC4H2, ZNF423
Column: 41598_2025_98745_MOESM1_ESM.pdf-49-ST20

Genes (41): ADGRG6, ADGRV1, AMOTL2, ANOS1, C11orf65, COL14A1, CORO7, DSPP, DTNA, ECE1, ELP4, GLE1, GNPAT, KANK1, LMO1, MRM1, OXSM, PEX6, PPCS, PPL, PRRX1, RALGPS1, RBKS, RPUSD4, SCAMP4, SETBP1, SIRAL1, SLC12A5, SNAPC5, SOX6, SPINK8, SSTR1, SUCLA2, SUCLG1, SYN2, TADA2B, TEAD4, TMBIM6, TRMT61B, USH2A, ZNF875
Column: 41598_2025_98745_MOESM1_ESM.pdf-50-RCVRN

Genes (37): ABCG5, ACVR1, AGR2, ANK2, APOLD1, ATP10A, BEST1, BST1, CELF2, CHRNE, DISP1, EXT2, GDF2, GRID1, GRIK2, INHBB, MAX, MICAL1, MTFMT, MYLK4, NBAS, NKAIN3, NLGN1, NLRP2, OTOA, PAM, PANX1, PDE11A, POFUT1, SAMD14, SH3TC2, TAPBPL, TBC1D8B, TRAPPC3, TRAPPC4, TRAPPC9, WARS2
Column: 41598_2025_98745_MOESM1_ESM.pdf-51-TRAPPC12

Genes (41): ACVR2A, ARIH2, ASIC2, CCDC184, CCM2, CECR2, COL4A4, COX10, DACH1, DMRT1, DNAL4, DNHD1, ERC2, FOXL2, FSHB, GRM6, HOPX, IFT172, LEFTY2, MCTP2, MT-ND6, MTMR8, MYCL, NEXN, PEX2, PHF21A, PPAT, PTPRB, PUDP, RNASEH2B, ROBO2, RSPO3, SORCS3, STK16, SVEP1, TBX5, TCEAL4, TDRKH, UCN2, VCX, ZP4
Column: 41598_2025_98745_MOESM1_ESM.pdf-52-SLC18A3

Genes (7): EFS, EN1, KPTN, LIPF, MNX1, TNNI1, WAC
Column: 41598_2025_98745_MOESM1_ESM.pdf-53-BMP3

Paper: PMC12032281 (part 2 of 2)
